Paper: PMC8497170
Gene lists read by software from the paper's tables and supplementary files (Rummagene). Names were converted to human gene symbols, whatever the organism studied; row order is not kept.

Column: IJG2021-3803724.nxml--Genes
Caption: (Figure S1B-H). The risk score for each patient was calculated with the following formula (**Table 3**)  List of m5C RNA methylation-related genes for constructing prognostic risk scoreHRNOP2NSUN2NSUN3NSUN4NSUN5DNMT3BTET2
Genes (8): NSUN3, DNMT3B, HR, NSUN5, NSUN4, NOP2, NSUN2, TET2
